Paper: PMC6780690
Source: Rummagene, which extracts columns of genes from supplementary tables. Genes are given as human symbols even where the study used another organism, and not in the table's order.

Column: insects-10-00281.nxml--Abbr
Caption: a set of behaviourally active volatile compounds from V. vinifera and D. gnidium [14,16] (**Table 2**)  Plant stimuli for electroantennogram (EAG) tests1OLDMNFAR2EHBENEBZLOXLOLMSL
Genes (5): GTF2IRD1, LOX, LOXL1, MFN2, SYNM
